Paper: PMC2530866
Gene lists read by software from the paper's tables and supplementary files (Rummagene). Names were converted to human gene symbols, whatever the organism studied; row order is not kept.

Column: gb-2008-9-7-r108.nxml--Gene_symbol
Caption: Table **3**  Example genes from the consensus sets of groups 1-3 ordered by their average rank across all DTsNME1*CCT7PCNAH2AFXRRM1CCT3UNGKIAA0101*RACGAP1CKS2NUDT1MELKDTYMKDTLHELLSDTNAPSMB9APOC1TAP1PSMB8CCNB2UCP2MMP7PPGBIL7RHLA-C
Genes (24): DTYMK, CCNB2, IL7R, MELK, RACGAP1, MMP7, HLA-C, CCT7, PSMB8, DTNA, PCNA, CTSA, CKS2, PSMB9, CCT3, UCP2, UNG, RRM1, H2AX, DTL, TAP1, APOC1, NUDT1, HELLS
